Paper: PMC4224561
Gene lists read by software from the paper's tables and supplementary files (Rummagene). Names were converted to human gene symbols, whatever the organism studied; row order is not kept.

Column: jcmm0018-2287-sd3.docx-0-Gene_Symbol
Caption: exon. A selected list of candidate genes screened by MSP is provided in Table **S1**  Genes selected by microarray gene expression analysis as potential epigenetic biomarkers that were screened by MSP in this study.Table S2 Primers designed for qMSP and for ChIP assay.Table S3 Distribution of EFEMP1 methylation levels quantified by qMSP and methylation frequency in prostatic tissues.Table S4 Clinical and histopathological features of the patients and controls.Table S5 Diagnostic performance parameters of EFEMP1 methylation levels to distinguish NMT from PCa.Table S6 Distribution of EFEMP1 methylation levels quantified by qMSP and methylation frequency in other urological tumours.Table S7 Diagnostic performance parameters of EFEMP1 methylation levels to distinguish PCa from other urological tumours (BCa, RCT)
Genes (23): ADGRB2 AHR CACNA1G CERK CHST11 CHST2 CRISPLD2 DEPDC7 DNER EFEMP1 EPB41L3 GRK5 KCNH2 KCNH3 MT1A MXRA7 NEFH NID2 PER3 PRKAG2 RBP1 SERPINE2 UCHL1
